Source: Rummagene, which extracts columns of genes from supplementary tables. Genes are given as human symbols even where the study used another organism, and not in the table's order.

Genes (6): CD19, TACSTD2, ERBB2, CD274, TNFRSF17, FOLH1
Column: v1.xml-Table_1-CAR_Target

Paper: PMC13754764
